Source: Rummagene, which extracts columns of genes from supplementary tables. Genes are given as human symbols even where the study used another organism, and not in the table's order.

Genes (1698): SELENOF EFEMP1 ID1 CSNK2A1 PLEKHH3 ROR2 GNAI1 RNASE4 GSR EEIG1 MSX2 SLC30A1 C11orf68 SDCBP CEND1 YTHDF3 KLF4 HSD17B4 NMNAT1 DEPDC7 SDC2 CXCL16 RASA1 PSIP1 CYB5D2 SPCS2 NCKAP1 RFX5 CGRRF1 ABI3BP CAMLG RFK CALHM2 C1orf198 TWF1 AHCYL1 SLC35E3 HAUS3 TERF2 AUH IFRD1 CYSRT1 ADO SPR BMPR2 THNSL2 TOR1AIP1 TRAF5 SPART PCYOX1 MLEC F2RL2 RNF4 LRATD2 CLMP SUMF2 GSKIP SLFN11 TNFRSF10B TRIM25 RAB11FIP5 LPL NSD3 SOCS3 SLC50A1 TRIM45 SMYD4 ARRDC2 SLC9A9 SMARCAD1 COPS8 AOPEP PTEN RAB18 CRTC2 PTGES KCNS3 SESN2 TXNDC15 TM9SF2 PLAA POGLUT1 RHOT1 PCM1 SLC27A3 SMAD4 UBL3 TFPI HM13 FBXL19 ANKHD1 MX1 GBP3 HOXD1 RAB3B IFI27 ARRDC3 C16orf89 CYB561 TRIM5 SLC44A2 COG6 PJVK TMEM127 MANEAL TMEM129 IL17D SLC38A2 POGLUT2 NUP160 FAF2 IST1 ELFN1 PURA RTN4RL1 TSC22D1 ZNF888 NR1D1 ADAMTS10 EMX2 B2M ADAM15 TMEM98 MYCBP2 NCOA6 CTBS SLC46A3 H2BC10 THBD RAD17 COX20 AKR1C2 ABCD4 METTL25B FBXO6 CPE FAABTP COQ10A LURAP1L SSH1 MEF2A TOR1B H4C16 KTI12 KANK1 TMEM128 ZCCHC4 ARSL CCDC74B CDIPT TLE4 PRSS12 ZFAND2A ZNF706 MEPCE ADCK2 MKLN1 APH1B GREM2 USP53 SYTL2 CYP51A1 ZNF329 UCHL1 THBS3 ITGA11 DUSP6 RAET1G ISM1 LUM MTURN NDFIP1 SOAT1 SUSD6 ATP10A S100PBP WNT9A ACVR2A IGFBP5 CTSS HEXA CASP4 ARL4D CFAP300 DCN OXR1 SMARCA5 ZFAND5 FKBP7 CDKN1B PCCA SLC11A1 PGGHG IRF2BP2 NCS1 CBX4 VEGFB ZNF532 PARD6G PRR15 H4C6 ZNF331 WBP1L JRKL VPS37A SAMD9 TIMP2 COLEC10 SIAE GDPD5 TMEM178A PVRIG GASK1B LANCL1 AADAT HS6ST1 SERPING1 REC8 IGFBP2 C5orf15 YWHAQ CTSO NFATC3 SULF2 ADAMTSL4 PRKAR1A IMPACT GPD2 NUFIP2 HSBP1L1 C1RL CNPY4 NAAA TENT2 NMRAL1 MRC2 IFIT2 ANGPT1 MTSS2 TMEM94 TMEM216 OLFML2B GOLM2 BNIP2 ARRDC4 TSEN15 CYP2U1 CXCL8 NFIX ATOSA RIPK2 CCPG1 C1orf52 TMCO4 FAM161B NFE2L1 DDIT4 TMEM70 CAD LMO4 CEPT1 SLC7A8 PCGF1 TMED10 RETREG2 ITIH5 CIBAR1 ZMYM5 TMEM35A LRRC20 PARP14 EBAG9 CYB5R1 ATXN7L2 MACROH2A2 FBXO16 SOCS5 PIP5K1A GABARAPL1 RAB2B IFI44 GBP1 STEAP1 SYT11 IFI35 TRUB1 IFIT1 TMEM130 SYPL1 RNF103 TMEM198 COMP ECH1 ZNF410 HEATR6 ZNF181 LYSMD2 GALNT5 SYT1 SGCE PDE1A AK3 RAB14 TRAPPC8 MAP4K2 CCDC149 FAM174A TWSG1 BST1 RHBDL1 MAP4K5 CACNA1A METTL8 CIT EPS8 CES2 IFI30 PIBF1 IGFBP6 TRIM56 WSB1 SSBP2 TSKU ZNF264 LBH GNG11 THAP5 ENO3 PDP1 ERP44 ACVR1 PMS1 ADH5 ZNF862 SLC35A3 KLHL12 FAS GPR137B TMEM176A SNX7 RBMS1 ZNF91 SLC3A2 PAXBP1 PKD1 SEPTIN7 AMZ2 IKBIP CFAP251 PAQR7 GSTM5 MAP6 GABBR2 PALM RSAD2 ARL1 PPP6C FAM20A LDAF1 PDK2 VAMP4 AASDHPPT DCAF16 AKR1E2 LMO7 PPP4R3A PLD3 HSD3B7 COX11 PLCD3 NABP1 HES4 LDB1 RBP1 IGF1R FGF2 ABHD4 CDO1 GAL3ST4 USP18 EDIL3 TCTN2 THAP8 GALNT18 NUP42 RFX8 DNAI3 OSBPL3 PROCR CERT1 ENTPD1 ARF3 HSPB7 SWAP70 PCDHGA6 H1-2 NLRP1 SCRN1 MKX NAPG TSPAN11 ARHGAP5 GALNS HNMT RNF111 GUSB DHX58 STC2 JAM2 H4C4 PARP12 PSMA1 TMEM254 IFI16 CMBL TDRD7 MYZAP RAB31 NUDT21 ALDH3A2 ZFP36L2 MMD TMX4 TOR3A TSN DHX33 CASP8 STK38L CDC14B AGGF1 ANKH AGA TRIM14 THADA ZEB2 SHFL CPXM1 IFT81 SLCO3A1 AHR TRIM34 TM2D2 REEP3 ARMH4 INHA BPGM KLKB1 TTC3 GDF6 LRIF1 PIGT GINS1 FN1 PDCD4 CHPT1 MESD SNX18 TRIQK HAAO RUSC2 PBX1 ERAP2 PPM1D CRIM1 STX16 BAG4 SFXN5 SLC29A3 GCLM RETSAT TCP11L1 PRKAB2 SRD5A3 LAPTM4A CLXN H2BC8 VRK2 WAC SFXN3 MRFAP1L1 ATP6V0E2 SLC46A1 SLC7A11 MGST2 TSPAN15 ALCAM RIPOR3 CC2D2A LAPTM5 PIP4P1 SCD5 SMIM14 FOXQ1 ELMOD2 OCIAD1 TRIM21 MAPDA SGK3 EPHX4 DNAJB9 RAMP1 ISG15 ABHD15 GPBP1 ZFC3H1 DDRGK1 PDE4B ITM2B CNIH1 SMC2 PGAP4 SLC35F5 ANXA1 LAMC1 PITPNM1 DMPK F8 LIMCH1 QNG1 GOLM1 OTUD1 ZNF521 UFM1 NBPF12 EBLN1 SCARB2 H4C11 BMP2K NAP1L3 SNAP25 TSTD2 ROM1 TP53BP1 NT5C1B LRCH2 HEXIM1 ITGB3BP FAM53B FBXO32 CASP6 ZC3HAV1 KCNMA1 TMEM68 PSAP EPB41L1 TAOK2 GSTM4 UBLCP1 SAMD9L CKB N4BP1 TMEM50A EPDR1 GAA SETD7 CRYAB TMEM9 MRPL49 MOK SLC8A1 SEC11C KLHDC9 EMC7 REEP5 ZSCAN18 DDX5 EPSTI1 BTBD10 CAV1 RAB3GAP1 WDR41 RSPH10B2 CYBRD1 SDHD DNAJC12 HAUS4 RAB29 EXT2 PPM1A UBE2H RASGRF2 GAS1 SRSF11 ACAA2 PIGU CEP95 RALGDS HOXC10 TMEM248 SARAF DIMT1 CEBPB ERLIN2 AEBP1 ERAP1 ADAM10 ZNF208 NMI RCAN3 LRRC8D LRIG3 ERLEC1 ACBD5 EEPD1 DENND4B TM6SF2 GNS TNFAIP2 PIK3R1 ARL4C ID2 NUDCD1 RECK LTAP1 PAN2 ALG5 PNMA8A ZBTB1 TRAM1 MICU1 PSMG2 AKAP10 ZC2HC1A STON1 OXER1 ADCY3 ANKRD10 TK2 METTL14 TUT7 GPR37 PANK2 SUGCT ZNF550 KCNC4 LYNX1 CPNE8 NANOGNB SRXN1 CYP1B1 FBXO27 USP40 BBS1 MORN4 RNF31 FAXDC2 CDH13 POT1 HINT2 ITGA4 CCDC102B VSTM2L CLINT1 CMAS VAMP3 WHAMM CTSH MGP CROT RELL1 ADAR DYNC2LI1 TNFRSF11B NBN TMEM51 APBB1IP RAB6C TEKT4 ZSWIM8 IL20RB MX2 FICD CBR4 CD58 CLK1 CASP1 HDAC9 TMEM64 TIA1 WDR36 F10 OLR1 RHNO1 CALD1 FANCL MAT2A FLT3LG TPP1 UVSSA DTNA KCNE4 TRIB2 TMTC1 TMEM9B RBBP4 WFDC1 CDS2 TAX1BP1 ETV7 BATF2 PABIR1 ARMC1 HOXC4 LRP12 SEPTIN11 RPP25 POFUT1 HSPB8 RBM43 PDGFRA POLR3GL PYCR2 SCAND1 SNRK OAS1 PWWP2B CRTAP FBXO44 ACKR3 YPEL5 SYPL2 SLC71A2 DTX4 PLAAT3 DEPP1 E2F7 QPRT TMEM230 VDR FSBP RNF19A CTSC MAP4K3 NAB1 RNF145 BMP4 SLC22A15 TMEM54 SYNDIG1L EPHX1 PAPPA CASP7 PLAAT4 HBP1 GPHRB NHLRC3 KLF11 GPR68 ECM1 IFITM10 PARP8 CEBPD NOL4L BTG2 TMEM204 RNF170 CANX TMEM123 H4C9 TM4SF1 P4HA3 CIMAP3 KCTD9 ARHGEF12 DDX60 RANBP17 SELENOP MGAT5B TMEM167A SEL1L COL15A1 COLEC12 MINDY3 TNFSF13 STOM ZNF503 CLEC11A NETO1 SERTAD2 PWWP2A SNX5 IPO5 ACTR3B LRRN4CL HSPH1 BCAS2 MCL1 GPX8 TFPI2 SLC71A1 ISCU POLR2K SLFN5 RUFY1 PNPT1 EXTL2 PPP1R8 TRIM52 ASAH1 RRN3 DOK4 TUBG2 CDIP1 LACTB2 MEIS1 CXCL11 FZD2 HGF TMEM209 GMPR EMB CHRM2 SMAD7 AMACR GRN RDH10 CREBL2 IRS2 MCFD2 SLC25A30 ANTXR2 SIX1 SPOCK1 ADAMTS19 SLC52A1 ZFP36 BIRC2 AMY2B F11R HSPA9 CPT1A ARSB CEP112 DENND10 SNX2 OASL CCL5 MIA3 SEC23B ACOT4 CPQ MARCHF6 ARAP1 PSMD11 PTPN9 PON2 MASP1 PLD6 FMOD PAIP1 KLF9 CAMTA2 HOXA11 STAT1 TMEM107 TMEM245 DSTN DDIT3 BATF3 RNASEH1 APOBEC3G SP100 H2BC14 RTN3 LY75 RGS3 ZNF337 F2R FUCA1 CREB3L2 SEMA3A FAM47E NECAB2 THBS1 KLF12 CTSL NVL MATR3 ENOPH1 SOWAHC ARL15 LEPR TBL2 SUCO PMP22 GTF2IRD2B LEPROTL1 ADGRA2 SERPINE2 CDKN2C SGIP1 DUSP15 MPP4 MLLT11 CYTL1 FAM185A H2BC21 ASB8 CTF1 PGM5 RRAGC NOMO2 SPP1 DDX24 CCDC71L SLC1A1 BET1 TSPAN13 IGFBP7 TCEA3 ZNF160 CDK13 CRYZ NEDD4 NINJ1 SCRN3 GLOD4 NPTX1 PCGF5 MOB1A FEM1C SLC66A3 H2AC25 EBF4 MANBA SLC38A11 EAPP SLC27A6 NFIL3 DGLUCY KLF5 LTBP1 PNMA8B UBE2D1 ERCC5 TRANK1 TRIM22 GGH TMEM185B MINPP1 TRIM23 ZFP36L1 PDPN MEX3B CSF1 GALNT16 SMG8 TLK1 HSPA4L SNX27 NUCB2 NDRG4 HEXB SLC23A2 RCBTB1 H2AC6 ANGPTL2 PEAK1 FBLN7 ZNF486 MSANTD4 CLIC2 ACE NR2F1 TIGD1 LTBP3 TMEM59 PARN HOXA13 KCTD12 GOLPH3L LPAR6 PLBD1 PHLDA1 RMDN2 AP3M1 CCDC188 PFKM TMEM179B HECTD4 HERC6 TBCK PACC1 LRATD1 KYNU TSPYL5 SLC2A10 ALG1 POGLUT3 CPPED1 TGIF1 CPSF2 TNFSF18 KCNJ6 TM2D3 SCPEP1 CDH6 MTX2 UNC50 SLC40A1 FLRT2 EML2 HOXD4 PLTP VSTM4 RECQL H4C1 ATF3 SAMD8 CCDC9B SMAD5 RAP1B TMEM116 RHEB SNCA PHYH KRT40 PLPP7 PIGN PLPPR4 CFAP68 LGALS3BP PIGK TIMM10B ZNF442 SERPINB2 HMG20A ANKRD42 KLF10 CCDC30 INSC PKD2 ATP8B2 APLP1 FERMT1 TIGAR PMEPA1 SOCS2 STC1 CAPS DACT3 FEZ1 DTX3L H4C14 CCDC180 HP1BP3 CCN3 ZNF841 SLC16A4 TMEM119 LPCAT2 ISCA1 H2BC7 C1orf54 TCTN1 C1R B4GAT1 CLEC2B MPV17L GNPDA2 GPR153 FANCI MARF1 GTF2I SANBR OAS2 CERS2 EML1 CPZ CRY2 SLC1A4 KAZALD1 MR1 PPM1K OSGIN2 H2BC18 RBL2 GNPTG IL1R1 TUSC1 GORASP2 CABYR HAPLN1 PIGV LRRC40 SS18 RNF19B TMBIM4 FAM167B LGMN MRGPRF IL13RA2 CDH2 THAP11 RPA2 C2orf69 MIA2 UNC5B GNA13 COQ10B TNC LIMK2 ENPP2 MOCOS EVC RAB38 BBS4 ZSCAN25 MGAT3 GPNMB PIK3IP1 MAST4 BLOC1S2 FNDC4 FZD8 PLEKHB2 SYT17 PTGFR ATOH8 FBXW7 UBAC2 SAMD14 PDPK1 MSC TMEM167B EPHX2 GDE1 TEK WDR87 MLKL EPC2 KCNAB2 LAP3 H4C2 TMEM135 BROX PPWD1 PCNA FADS1 CERS6 TMEM106C NR1D2 ANKRD18B CNP HSD17B12 PLSCR1 RAB28 UMAD1 H4C5 SMC5 RNF130 PRCP SAV1 APCDD1 SLC27A1 RUFY3 RHOD SELENBP1 CAVIN2 PTN CSRNP2 MED19 OTUD7B APH1A GNG2 MLPH MMP3 LGALS9 RNF13 POSTN USP34 CREG1 IRF7 CCDC74A WHRN WWP1 NPHP3 SLITRK1 ELK3 BOC ALG2 PPIL3 ICAM5 FIBIN ZNF562 OAS3 FAM89A LIMK1 TCTN3 RNPEP PODNL1 H2BC4 PPP2R5C ETAA1 COL14A1 PAWR RAB1A ARL2BP GIMAP2 IGFBP3 SPRY2 PBX3 IRF2BPL RRM2B H2BC6 RAB11FIP2 NR2C1 CCDC82 TCEA1 DDX10 ZNF404 VMP1 COIL ENDOV IDUA VWCE SEC61A2 ASTN2 APOL3 HEATR1 PDZRN3 IFITM3 OLFM2 THRA MFGE8 DDB2 ANKRA2 SEMA3C PUM1 HNRNPUL2 PAFAH1B2 SSPN TSNAX BST2 RAB7B C11orf71 SHISA3 C3orf80 GLT8D2 BORCS7 SLC25A46 ADAMTS7 LPCAT3 VPS41 FAM187A BMP2 CLCA2 ZNF397 ENC1 SEMA5A NBR1 KANSL2 ATAD1 CLIP1 MAP1LC3B FBXO3 ICMT UBQLN1 SNRPN LIMA1 ZNF415 PDE2A MGST1 TOB1 SH3PXD2B STAT2 ATP6V0E1 NCR3LG1 KLHL21 MTDH PCMTD1 LHFPL6 ENG SQOR WASHC2C CES3 LIPC CCND2 RIGI MRPL35 CCDC184 SEPTIN10 EIF2AK2 CWC22 PRPSAP2 SBDS TMEM237 PALMD ARL6IP1 APPBP2 HERC5 PGAP2 PCDH7 PDE1C ASPN IFITM1 MKRN1 TENT4B YAP1 SLC25A28 SLC39A6 PRRC1 GCNT4 RAD23B DDX60L ANXA3 DPT GGT5 FAM241B MDK OSR2 NOVA1 AKR1C1 VPS11 SP3 UNG TLR3 PARP9 NT5M NFAT5 CHST11 PSMC6 GRP SLC41A1 TMEM109 ESF1 MAPK7 TM7SF3 FRMD6 FOXF1 TBC1D2 IFI6 PCDH18 BIRC3 LNPEP STMN3 DHRS7 GADD45A PLPP1 DLAT SVIL BKGD GFPT1 PAMR1 INHBA TRPA1 BPNT2 HOXA9 B3GALNT2 ALG8 ANXA4 PCDH9 DENND5A HERPUD2 INAFM2 GRIA1 ID3 CLIP4 ZDHHC1 RTP4 MCOLN1 MPHOSPH6 ARHGAP24 EFHD1 DEAF1 RXRA HTT ABITRAM PLIN2 PTPN21 EFCAB14 CGREF1 ELF1 HS1BP3 MAMDC2 KCNS2 MTMR6 DPY19L4 SAMHD1 GPR180 H4C3 PAPSS1 KDSR ATP2B1 IER2 AMFR CLU SPTLC1 TMEM35B ARL8A PIGH SPRY1 ODR4 H2BC12 MMP10 MALL MGARP SMG5 RSRP1 MRPS30 INHBB DCLK2 SGMS2 HSPB2 FAIM2 SNAI2 TGOLN2 VKORC1 NIPAL3 NIBAN1 MTERF3 SHROOM3 IFIT3 B3GALNT1 AIDA CHSY3 CETN3 APOL6 GBP2 TMEM176B C1QL1 GEM BDNF GANC SLF2 PRXL2C BAIAP2L1 MBIP PRICKLE1 ALDH3B1 UTP14C SLC6A17 CSDC2 PYURF RNF114 BAG5 UTY COL8A2 STK39 DKK2 PRELP C1QTNF2 TMBIM1 CPT1C NCKAP5 STAMBPL1 TRAM1L1 DERL1 IRF1 RIOK3 PBK BLVRB ADSS1 TRO CSAD NIPAL2 MIMS2 RHBDD1 WNT2 PDE6B ZDHHC13 H4C13 GLS DPY19L3 PEX12 STT3A ATP6V1G1 TMEM140 PTGER1 AGTRAP POMT1 ALDH3A1 GALM MEGF6 DAB1 CD40 FAM43A AKTIP IFFO1 RAD21 CAV2 GGPS1 H4C12 EFNA5 ATL3 TMEM220 SULF1 SALL1 PIERCE2 NAGLU TBC1D20 SDC1 AZIN2 MED29 GGTA1 DLC1 EGR2 TDRKH ARHGAP35 ANTXR1 TERF1 HCFC1R1 DEPTOR RASSF2 OSBPL1A FAM171A2 LAPTM4B CD46 C8orf48 LRRC37B PIP4P2 MAN1C1 NOMO3 VCPKMT H4C8 VPS37D NOCT PLXDC2 ERBIN TNS1 H4C15 IFIH1 OLFML1 BTG1 MSL1 DNAJB6 FKBP9 CMPK2 STK32B DIRAS2 ADAP2 POLI TPCN1 ADPRS THAP6 CKLF FZD1 SLC47A1 TNFRSF14 OSGEPL1 PAG1 RIT1 TYSND1 TBK1 FBXO33 PPM1B RNF112 ZNFX1 WEE1 CHUK ABCC4 APLP2 CHST14 CIART ZNF229 TRIM35 CHPF ATL1 RAB27B ASCC3 PPP1CC SIRT3 BRF2 SEZ6L2 MRNIP CHAC1 CCDC90B FBXO8 CALCOCO2 MIS12 PRTFDC1 HSD17B2 TNFRSF10C ISOC1 ACOT2 RPN2 MMP16 RIOX1 HELZ2 SUZ12 SPIRE1 SECTM1 ZMAT3 MCEE LRFN5 SLC22A17 SLC25A4 SAP30 IMPA2 SNX33 IFIT5 ZMPSTE24 RBM18 LMAN1 SPACA9 KRCC1 COQ5 IRX5 ZNF514 C1S ITGBL1 APOE TMBIM6 MXRA8 NUCB1 TRA2A MMP1 SAP30L ELN ITFG1 RDH11 SERINC3 CEP295 SGCB SLC25A37 PIK3R3 H2AC18 HSD17B11 CAPN7 ADORA1 TRIM60 H2AC19 SLC4A11 CHST15 AMIGO2 CYTH3 SOD3 CYP2J2 BOD1 TMED5 CTSA USP38 CD27 ADAM23 PPFIA4 ARMC10 DSTYK ZNF426 CERS4 BDH2 GPAT2 NALF1 TENT5A HPSE PLEKHF1 ATP10D SLC35G2 VNN1 KPRP CDKN1C KRR1 SEPTIN8 TRPM7 TSPAN10 CALM2 FABP4 SETDB2 SCOC TAFA5 UBE2L6 TMEM33 LSP1 PTPRU SLC35E2B ARPIN UBE2Q1 MRPL34 SLC6A16 PLPP3 ANK2 SP110 TSPAN3 ANK1 SMO RND3 C1orf115 N4BP2L2 TRIM4 TVP23B TMCO1 NFE2L2 GPC6 IVNS1ABP ZNF655 PARP10 TXNIP COG3 JKAMP TMEM106B ASH2L SCUBE2 ZBTB25 TMEM62 EREG SLC39A8 PRNP CD36 UNC93B1
Column: aging-18-1-206371-s003.xlsx-YvsO_O-Unnamed_3

Genes (562): UQCC2 TIMM8B SEC13 ARHGDIB PSMC3 RPL29 SERPINF1 LGALS3 CASS4 NDUFB2 MRPS18A NELFE EIF5A U2AF2 RPL8 LSM2 LY6K HSPBP1 RPL19 RPS16 C11orf68 FAH ADA2 MTFP1 FIS1 MLF2 HIC1 GPX4 PLEKHJ1 MDH2 UCHL3 HMG20B PSMG4 PA2G4 PTMS STIP1 MTMR14 NDUFS6 SEMA7A RPS6KB2 EMC3 TEX29 ODC1 RPL13 CSRP1 TSC22D4 TMEM158 RPL3 BOP1 AHSA1 HSP90AB1 SUMO2 PCMT1 VARS1 ZYX SH3BGRL3 EXOSC7 TRB RPS26 ATP5F1D EIF3G ATP5MC2 SDC4 RPS5 WDR1 RPL18 BYSL TMT1B CCT7 PTX3 APRT AKR7A2 CENPB IMPDH1 RPS6 CMTM7 COTL1 ZNF428 MRPL52 AXL RPL36 PTCD1 NCLN PLAC9 RPS27A NDUFAF2 MANF MCM7 PTGES2 PRSS3 RPL37 PFDN6 KRT19 RPL34 HOXD12 ANP32A SPATC1L DBI COL6A1 ARPC1B RPL7A ARF5 RTEL1 PSMD8 TMSB10 RPLP2 RHOC EIF4E2 SPHK1 CDA NDUFS5 CAVIN1 SLIRP RPL9 RPL30 FAAP20 RPL17 KCNIP3 RPL4 NECTIN2 COPE MRPL23 KISS1 OAF RPS11 DAXX SRM EPN1 COX7A2 SLC20A1 UQCRHL TXNDC5 SNRPC HBA2 RPL27 VASP CYC1 DHDDS WDR18 TARBP2 MAP3K11 DAPK3 COX5B CORO7 CHMP2A STUB1 RPL13A XG LMNA NDUFA11 RPL37A TUBA1A RPS13 TGFB1I1 CALM2 CYBA AURKAIP1 C1QBP HOXB2 EIF4A1 ADIRF GTPBP6 GSTP1 NME2 ELOB HCLS1 HBA1 TCF21 KRT18 PTK7 BRK1 CAMK1 UBXN6 GCAT HDDC2 ACP3 ECHDC3 GNB2 PFN1 RPL28 ANXA2 RPS15 WFDC3 NFKBIE PPDPF BAK1 FUOM RPS14 PTOV1 RPL22L1 INMT SEPTIN9 FSCN1 PCCB CCDC167 GTF2H5 FAU S100A6 RHOT2 TAGLN GMDS AP2M1 CLEC3B TOMM7 ECI2 BEND6 MSRB1 ACTG1 H2AZ1 RPL14 PSMB1 RAF1 RPS18 DAZAP1 RPS20 FOXD1 FARSA LSM3 WDR77 RPS17 RPS23 EIF5AL1 CCT3 AURKA RAB1B CDC34 TUBA1C NOP16 PPIA GTF3C6 ISOC2 RING1 SLC49A3 U2AF1 SNRPD2 RPL6 UBALD2 URGCP RPL7 CARD19 DBN1 UQCRH RPL27A BEX1 EEF1A1 NOL7 RAB34 PLEKHO1 RAC2 COL5A3 TOMM40 COMMD7 LOXL3 RAB32 MRPL14 MZT2B RPP21 ETFB RPS2 TOR2A SPOCD1 RPS21 RPS10 MRPL37 NOC2L ETV4 TRIM55 PDCD5 EZR TBX5 NDUFAF3 NDUFB4 PPIF SERINC2 EIF3I PGAP6 ALDOA RPS24 SFRP2 ECHS1 FKBP8 STXBP2 CENPV TRIM28 CLDN11 MRPL24 NPW PGF MRPL54 GUK1 RPS3 ARPC3 HMGA1 NDUFB9 RAN RPS3A CENPW PIN1 RWDD1 LBHD1 PRMT1 SNRPA GLRX SH3TC1 RPS12 SYNJ2 OR7E24 BTF3 MOXD1 CCDC124 LY6G5B CALR MYL6B POLR2E ULBP2 ADISSP EEF1B2 SMTNL1 SLC35B2 NHP2 FAM234A FAM20C HNRNPA1 RPL26 PRRC2A RPLP0 FANCE LYRM4 THOC7 BRMS1 MMAB LMNB2 ATAD3B ABRACL IFI27L2 PSMB6 RPL35 RPL38 NRGN POLD2 JUND OAZ1 HOXD13 CITED2 RPL36A CAPG RPS19 FTH1 MTCH1 RUVBL2 PXN TAGLN2 DNPH1 FDPS S100A16 MRPL21 TMSB15B COQ3 IL17RC PDLIM4 RABEP2 RPL10A SMIM29 CSF2 SF3B5 BCL2L12 TUBB2B POLDIP2 JAGN1 COX4I1 FLOT1 MYL6 EEF2 EBNA1BP2 NPTX2 PSMD2 RALA MTHFD1L UBC UBE2S EDF1 HARS1 WDR46 LYPLA2 RRP9 SNRPF TSR3 RPS15A RBM42 MZT2A FTL JUP TUBB SFT2D1 CNPY3 PPP1R14B TLE5 TMSB4X VAT1L ACAA1 RRP36 EIF3B MRPL20 MAD2L2 TOMM34 ARPC1A CORO1B MAGED4 RPL22 ENTPD6 PCYT2 COMMD1 TUBB2A PRELID1 RPS7 RACK1 CTXN1 PSCA TMEM14B TCP1 CNN2 TSPAN5 KARS1 ITGA5 PPP2R1A PSMD13 MAP2K2 P3H4 MYL9 ATP5MJ RPL31 COPS6 GAL ACAT2 MEST MVD NOSIP RPL32 TMEM14C MMP24 SNRPA1 METTL26 DYNLT1 NES HNRNPM ENO1 CHCHD6 TCF25 TPBG WHR1 RPL18A MT2A CFDP1 SEC61A1 NUDT3 RPL23A C16orf89 EPHB6 UQCRC1 RPL35A PPP4C IMPDH2 RPL12 PLSCR3 RUVBL1 RPS8 RPL11 ATP5MC1 ABHD11 RPLP1 PDLIM7 TMEM115 CPA4 IL17RE PXMP2 NHERF1 FUCA2 TPI1 YARS1 ACTB TSPAN9 OGFOD2 MOSPD3 PHB1 MRPL12 EEF1D ZNF703 GNAI2 CHCHD2 MRPL17 ZDHHC12 CLIC1 NT5C BEGAIN RPL23 TAAR1 ANP32B MYBL2 GPX1 CNIH3 NDUFB7 TMEM44 RPSA CCDC12 RNH1 YWHAE PUF60 RPL21 EEF1G NUDC TOMT DEXI TIMM50 GATA2 PABPN1 B4GALT7 RPS28 PTRHD1 SNRPB MEA1 RPL24 YIPF3 PPP1CA MGLL KRT17 RPL15 RPL5 TUFM MCRIP1 AKT1S1 MRPL18 DUSP5 PHB2 ZNF628 PDCD2 CDC37 TRIP6 RPS25 ALYREF GAS6 GALNT6 QARS1 NT5DC2 TSPAN14 DCXR RPS9 RPS27 ACTG2 ILK FLOT2 NDUFV1 TWF2 SMAGP RNF126 PHLDA2 KHDRBS3 MEIS3 CAPZB LOXL4 MAGED4B PXDN SLC39A7
Column: aging-18-1-206371-s003.xlsx-YvsO_O-Supplementary_Table_S3F

Genes (1026): MANEAL MX2 NR1D2 H2BC5 FOXN3 C2orf66 PANX2 ZNF571 ACAD11 ITGB5 CYP27C1 CD72 SYPL2 TXNIP SH3BP5 LYRM9 GAS1 CLXN AXIN2 ABCC6 RABGAP1 MX1 ZHX2 KLF11 HSD17B11 TLCD5 ZNF503 CSRNP3 STING1 DIRAS2 HDAC9 TMEM86A CDH6 IL6 PAMR1 CPQ DENND2D SLX4IP WNT3 GPR137B ZNF514 GABARAPL1 SLC1A2 HEG1 CRELD1 FLRT3 CPE BCL6 ITPR1 STK36 CLCN7 PRICKLE1 GIMAP2 SLC29A3 DNAI3 BHLHE41 BRSK2 PRAC2 ROR2 GASK1B ETV7 PRRT1 H2AC6 GPR68 NIPSNAP3B TRPA1 SIX4 DNAH7 PCED1B ABHD14A RGMA FMOD LCP1 STAT2 PXDNL HGF IFIH1 SLC6A8 KLF14 RUNDC3A PBX1 ZNF141 ZC3H6 EFHD1 KCTD16 P4HA2 FBXL20 SYNPO2 SYNGAP1 ANTXR2 FZD4 BTN3A3 PNMA3 STARD5 LRIG3 KCNS2 ZFHX4 C3 IGFBP7 NOVA1 GNPDA1 GPRASP1 PJVK SAMD5 EMB BDH2 BMP4 SLC22A17 HLA-DMA TMEM143 MCTP2 FSTL5 SLC27A6 SMAD7 SCN9A PPP1R3C ARHGEF9 APBB1IP ITGA1 CTNS ID1 FHDC1 RUFY3 PCDHB10 BMF CCDC102B MAP3K8 GBP4 FAP KCNIP2 SLC6A17 IL4I1 SAMD9L TPK1 GDPD1 GPR63 SLC12A8 APBB3 CYP7B1 HEXB CALCOCO1 COL8A2 BST1 MNT PALM ICAM1 GSAP UBE2H ABCC5 MAPT PIK3R3 SESN1 NR2F1 TRIB2 MCOLN3 PLA2G4C TMTC1 PTK7 RETREG1 IFIT3 BTG2 CALHM2 TRANK1 VSIR ZCCHC24 PLCG2 EPB41L1 KPRP GRAMD4 MTURN KDSR KCNH2 CYBRD1 TRIM38 PCDHB15 NUDT7 OLFML1 TDRD6 LBH MMP24 AFF3 DTX4 AKR1C3 EEIG1 SCIN ZNF546 PGM2L1 IL12RB1 GABRE COL24A1 RAP1GAP2 GPR37 MCF2L NCSTN SATB1 CLSTN3 NFE2L1 FRY CAMK1D CLIC2 SLC44A1 HERC5 EFNA5 CCL5 PRSS35 PCDHB2 PLA2R1 MAP2K6 THRB CLDN18 ENPP4 SPACA9 SMIM14 LGMN CBX4 SNRPN MACROD2 GGT5 CIMAP1B SERTAD2 LRP10 IGFBP3 CYP4V2 CAPN3 ZNF525 SPTBN4 LIMCH1 CEMIP CD4 OMD TUB EGLN3 PLEKHH2 ARHGEF25 TTC3 ABLIM1 HGSNAT PIEZO2 NLGN3 TRIM34 IFI6 HOXB13 RGS2 SMTNL1 ZC3H12B CRTAP DTWD1 MFAP4 PCDHGC3 FAM110B ADH1B SEMA5A TMEM79 RGCC KBTBD3 KLRD1 GFRA1 NATD1 IQCN UNC5B PLXDC2 WLS AMIGO1 LTBP1 ZC3H10 TMOD1 SHC3 ZNF397 COL1A2 KRABD2 SOX6 MAF CCDC30 ADGRL1 SFXN3 HSPB8 LCNL1 SLC46A3 NAPEPLD LIPC PDK4 DHX58 GLMP EMID1 REC8 SEPTIN6 DAPK1 INSYN1 PLBD1 RIPOR2 GPLD1 TLE1 TRPC6 B3GNT9 SEMA3D CRYAB ZNF667 NHLRC3 CMYA5 PRDM11 RCAN2 ASPA CCDC71L INTS6L TENT5C CELSR3 ANGPTL2 MXI1 F2RL2 PCDHGB1 ZNF224 GALNT5 ZMAT3 PCDHB13 ZNF493 XG CREG1 TP53INP1 DRAM1 AVIL SLC25A27 PALMD CHRM2 PLAT PBX2 LDB1 ASAH1 MYLIP WDR19 PLAAT4 CPD SEMA3C C1orf198 HMOX1 MMP2 DCN KCNC4 CYB5R5 SERPING1 ZMYM3 RASD1 STUM SAT1 GAS7 MAPK10 ALDH3A2 CPXM1 MFSD1 CDX1 QPCT SUMF1 PTCHD4 ITIH3 NTNG2 SPOCK1 EFNB1 JAKMIP3 CDON ELN SFRP1 TMEM229B CCDC146 MAGEE1 ZNF618 OASL PPT2 MTMR11 GJA5 H6PD RAMP1 PPL IRAG1 NPTXR TCTN2 VSTM4 SCPEP1 DNASE2 MINDY1 DISP2 PDE1C SLC39A11 PLPP7 GNS ELFN1 TAPBPL LMO4 ICAM5 FAM43A GPNMB SH3BGRL2 RBP5 HOXD11 TRAM1L1 ZNF606 RASSF5 ZNF10 RASL12 INTU HOXC12 BTD CNNM2 ATP8B4 HPS4 FOXC1 PDE4B ENTPD1 GM2A SYT11 COL8A1 HOXC10 TPCN1 ZNF117 CCDC9B OMG LPAR6 NEDD4L WNT2B CIMAP3 TLE2 FMNL1 ART5 ZKSCAN8 FOXP2 PLAAT3 UBA7 LDAF1 MRC2 LGALS3BP ITGA11 MEGF6 PIK3IP1 NYNRIN SLC2A11 CD14 LRATD1 STX16 SYT12 COL15A1 PCDHB5 SEPTIN3 VMA22 LAMA1 LCE2A LRRC32 SLC39A8 C1QTNF1 IFITM1 GSG1 PLCL1 PNMA8A CLEC2D PNRC1 PRAC1 GALC SLC27A1 CA5B B4GALT6 KIAA0408 KLF8 IFIT2 CFB LRRN3 SLC38A11 LUZP2 TMEM26 FGF7 HS1BP3 P4HA3 FBLN2 CBLN3 DNAAF19 CDC14B CBX7 FBLN7 TSPAN15 NPAS3 SMPDL3A COQ8A ID3 RAB15 GOLGA6L4 CYS1 CFAP70 PCDHGA6 GUCY1B1 LRRN4CL RBMS3 SOD2 PCDHB16 IL16 SOCS3 LAMA4 SLC38A4 SLITRK1 CYB5D2 CNPY4 RGN ATP9A MVB12B CPZ PCDHGA10 PLEKHG4B PHYH ZC4H2 PARP14 RIMS2 TMEM37 OLFM2 KCNQ3 ZBTB25 FRRS1 KLHDC7B PDE11A AKAP6 PDGFRA ABCB4 TRIM66 CARD6 VAMP8 OLR1 CYP39A1 IGFBP5 RASA4 PIP4K2A RDH10 ALG6 AGA ODAD2 OTUD1 OVCH1 TNS3 GPRC5B ACACB TAPBP IFI44L INHBB MR1 VN1R1 SCN2A OAS1 PLGLB1 KIF26B DPP4 SCARB2 DDR1 JAM2 ARHGAP20 SLCO3A1 NPTX1 MYO1D HSD17B2 SP1 ZNF91 HOXC4 TSC22D1 TMEM59 PCYOX1 ERMP1 RNF114 ACE SEMA6A ZNF556 HOXA10 VAMP1 C14orf132 GTF2IRD2 ZFHX2 CLN5 MSC TCEA3 IFI27 COMP GPR65 CCND2 CTF1 SORT1 L3MBTL1 GPR78 DDOST IL20RB PFKFB2 ANKH ABCA6 CTSS KNDC1 HSD11B1L DDX17 CTSK SELENOP HLA-E TTLL3 TMEM45A NAP1L3 FAM78A FAM234B ALDH3A1 EFNA3 ATXN7L2 SIDT2 ZFAND4 ORAI3 RNF157 ZNF608 CYB561A3 ADAM22 TENT5A ZNF219 CCDC170 CLCNKB KATNAL2 BTN3A1 DLK1 SULF1 IFT172 RBM43 LDOC1 TMEM144 ALDH3B1 DGLUCY MTA3 GBP2 LTBP2 GDPGP1 TLR3 AMY2B ATP1A1 FABP3 BRD3OS PRSS23 DDIT4 PLD3 RNASEL ZBED3 GABBR2 WDR31 HEXIM1 TMEM140 PC CCL2 ARMH1 TMEM176B DNAAF11 F11R C1S ASAP3 JAG1 NAGA SOX4 HSPB2 CD99L2 COL26A1 NR4A2 PDCD4 GRP SHC2 TFAP2A ADAMTS10 SORCS2 CLCA2 TMEM253 FOXO4 PER3 ZNF436 PCDHGB6 SCD5 CXCL12 SLIT3 GRIA3 TMEM107 TMEM130 PCDHGA9 TLR4 GBA1 PLIN2 DEPP1 ZNF233 SLC44A2 CEBPD ADGRA2 MAN2B2 RASL10B FKBP9 CYP27A1 MMP1 ECM2 ZSWIM5 ITM2B ANTXR1 COL14A1 FMO4 HSPB7 ACSS3 KCNH1 MARCHF8 TCTN1 ACTR3B BEST1 MAN1C1 ST7L CPA4 TSPAN10 BTBD19 NRP2 OSR2 CD68 BATF2 ADHFE1 PTPRD SLC12A7 LRP1 DHRS3 ADCY4 KYNU PCDHGA12 PTPRQ YPEL4 TEK BAZ2B EBF4 ZFP14 GCA CFHR1 HTR2B TSTD1 ZBTB43 CCL13 PLA2G6 RNF112 FBXO41 RAB29 C1RL CORIN GNG4 SLC52A1 TLCD2 SLITRK5 ST6GAL1 TSPAN3 ABCA2 ZFP90 PPM1H CDKN1C UBE2L6 AKR1C2 THSD4 MISP3 RAB27B TMEM176A FBN2 CCNG2 KANTR MID1 COL4A5 ZNF862 AARD SYT1 TMEM98 RNF150 HSPA12A ST8SIA1 EGR2 SPRY1 SLC37A1 HVCN1 PRSS12 CYP3A7 PTCH2 PPARGC1A PLTP ALPL CFH MMP12 KLHL38 CCN4 ARSG ENPP2 SLC30A1 SLC40A1 EREG LIF ADAMTSL4 PROS1 P2RX4 PPP2R1B APLP2 ARL4C CA11 TSPYL2 ARMC9 C1R PPP1R9A CTSO BST2 HEXA RNASE4 ABCA8 HHIPL1 SLC25A42 ANK1 SERPINF1 RIPK3 PARP8 CCDC74A KCNAB2 ENPP5 SNCA SLC43A2 CHDH ACP6 C1orf54 INSR NCAM1 RFTN2 MMP19 TMEM178B TMEM35A SULF2 SLC9A9 MAP7 CASP10 RHOF RIPOR3 PARD6G CCDC191 MAP3K12 SYT7 BAALC ACOX2 PCDHB8 EFCAB6 SLC44A3 ZNF577 CHRNA1 ADAM19 LUM ITIH5 SVIL SEZ6L2 DTNA PCDHB14 NPC2 B4GAT1 JAG2 ADORA2A FANCF ADAMTS7 AKNA AKR1C1 THRA SOCS5 ARID5B RASL11A MAX MMP10 PCDHB7 OAS2 KIAA1671 FUCA1 CXCL16 FAM20A GOLGB1 CEP126 LASP1NB CCL7 MEIS1 MGARP CCPG1 FAM149A MARF1 ALDH5A1 MRAS PABIR1 MANSC1 CDH10 VWA5A FCHSD2 ATOH8 PCDHGB7 DUSP4 OLFML2A EPHB3 IL17RB WNT2 SYT15 EPHX1 SNAP25 MRNIP TMED4 ZMYND15 ZNF292 TM6SF2 VASH1 LRRIQ3 MRAP2 EXT2 CYTL1 FAM180A PCDHB6 MASP1 TXNDC15 CEBPB FOXL2NB CD47 LOXL4 SIX2 TMT1A ZNF836 SLC6A16 MLLT6 ABCA1 AZIN2 FAXDC2 MGP MLYCD KCNJ6 KCNJ5 GDPD5 MCTP1 SCUBE2 FAM227A VPS41 CTSA MMP7 CYP46A1 HOXA11 RUNDC3B HAPLN4 DSP C11orf87 CNTNAP1 GLB1 SAMD9 MAP6 MTHFR CEP95 PCDHGB3 HERC6 FBXO32 FGF13 MAP3K7CL TMEM119 HHAT TMEM178A HOXD3 TRIM58 IFIT1 PTK2B PKNOX2 PGAP4 FAM117A PIGV KLHDC9 CSDC2 TMEM47 CRACD SLC7A8 COL10A1 SIPA1L1 PPP4R4 PRUNE1 RHOU ABI3BP MANBA NALF1 LRRK2 C10orf105 GRIA1 JMY PCDHGA1 USP49 CHRDL1 LRFN5 GPR153 SQSTM1 UVSSA PDK2 SLC46A1 SMO PHF21A PLAG1 PKD1L2 KLHL24 BATF3 PLEKHA6 RAB3D MKX TPP1 GOLGA8R PLD1 SLC2A5 PDE1A MOB3B PPFIA4 CD36 PARP9 HMCN2 ACKR3 VNN1 CARD16 SUOX EFEMP1 GUCY1A1 EDIL3 APOL1 ST6GALNAC5 IRF9 ABCB1 SLC1A1 B2M TLR6 PTGDS IFI44 ZNF429 SVEP1 LRP5 TRO LETMD1 PTGES C3orf80 PSORS1C1 CD302 GLDN PARP3 CYP2U1 SLC38A6 CSF1
Column: aging-18-1-206371-s004.xlsx-YvsM_M-Supplementary_Table_4_DEGs_in_NHDFs_padj_0_05

Genes (1029): PPP4R4 TRPC6 RABGAP1 SLIT3 KNDC1 MFAP4 WDR31 RNF157 ARHGEF25 KCNH1 TM6SF2 STX16 GUCY1A1 C1orf54 PRSS35 EPHX1 ADAMTSL4 PARP14 NAP1L3 HSD17B2 PCDHB16 GDPD5 MTMR11 GOLGB1 CYB5D2 PPFIA4 ALG6 ZFAND4 CFAP70 IFT172 MMP10 CDX1 UBA7 MTA3 IFI44L SIX2 TPK1 PPP1R9A HERC6 PCDHB6 TSPYL2 PLBD1 MAP3K8 HHIPL1 ANGPTL2 PIGV MTHFR RAB29 ZNF397 DPP4 ZC4H2 EFNB1 GRIA3 PPT2 TMEM140 APBB3 C1RL PLGLB1 PCDHB7 BATF2 HOXA10 SLC38A4 NPTX1 HERC5 LRP10 GDPGP1 ZNF514 NAPEPLD FOXO4 MAN2B2 PGAP4 ADGRL1 ZNF292 EEIG1 CPE LRRC32 SIDT2 CASP10 LYRM9 PAMR1 SYT1 SLC44A1 SEMA5A CFB FMO4 PCDHGA1 LRFN5 ATP8B4 FABP3 VSIR NFE2L1 CRYAB CD99L2 EGR2 MXI1 PROS1 TSPAN3 MAP3K7CL ZFHX4 HOXC4 GGT5 BTN3A3 HOXA11 HMCN2 PTGES RAB27B TMED4 JAKMIP3 TRO ECM2 SLX4IP FBXO41 THSD4 AARD LOC124906262 THRB KCNS2 SOCS3 THRA CTSO ELN WLS ICAM5 BAALC ELFN1 KCNAB2 TRIB2 C1S SLC27A6 GPRASP1 ITIH3 FAM110B RASD1 PDK4 C10orf105 MANEAL TRIM34 CHDH PPARGC1A RASL12 SCIN VNN1 GTF2IRD2 CEBPD TMEM107 AVIL LDB1 GJA5 CBLN3 ALDH3A1 MSC RHOU SCARB2 ADAM22 PLAT SLC30A1 SH3BGRL2 PLEKHG4B ADH1B DGLUCY PLAAT3 PCDHB15 SQSTM1 SVEP1 CTSS ZC3H6 ITGA1 TSTD1 ALDH3B1 ZNF233 TTLL3 MARF1 ADORA2A TMEM143 IGFBP7 BST1 CA11 CSF1 ATP9A GPR153 SEMA3D TTC3 PLCG2 CARD16 LGMN H2BC5 PIEZO2 H2AC6 EFHD1 CCDC170 GAS1 COL24A1 RNASEL IFI6 SCN2A AXIN2 TLCD5 B4GAT1 AFF3 ZNF608 IRF9 MX2 SH3BP5 C3orf80 RNF114 CIMAP1B FBXO32 FAXDC2 DSP DCN SUMF1 PGM2L1 IL12RB1 CPQ FMNL1 CREG1 NATD1 APOL1 SLC1A2 IL4I1 EGLN3 ABCA1 EPB41L1 CYP3A7 TENT5C PTPRD RUNDC3B SP1 TLCD2 MNT TMEM253 CYP27A1 VPS41 KCTD16 IFIT2 SLC38A6 PLEKHA6 ZSWIM5 ABCC6 ZBED3 MRAP2 PDCD4 CPZ RNF112 LRIG3 JMY HLA-DMA AKR1C2 SOX4 SEPTIN6 SCN9A SHC3 FRY PCDHGB3 KRABD2 TMEM144 REC8 CALHM2 TDRD6 KYNU FHDC1 UBE2L6 KIAA0408 PALMD CEMIP PTCHD4 SYT11 TMEM130 LOC124903372 DENND2D STAT2 DDR1 PTK7 FAP ZNF436 STING1 ALPL SULF1 SLC46A1 AMIGO1 MFSD1 KANTR NEDD4L TMTC1 LRATD1 MMP1 EFEMP1 TCTN1 TRANK1 EBF4 ZNF836 CCL2 SCPEP1 B3GNT9 RHOF MCTP1 KIF26B TPP1 SYT7 MMP2 ACP6 TP53INP1 KBTBD3 ADAMTS10 SAMD5 PJVK GLDN PCDHGA12 SNRPN SOCS5 ANK1 CDH10 PCED1B MANSC1 COL15A1 LDOC1 TAPBPL SYPL2 GALC PIP4K2A CYB561A3 IRAG1 SFXN3 P4HA3 OLFML2A C2orf66 HGSNAT DEPP1 CPXM1 PCDHGC3 RAMP1 CDH6 ETV7 SYNGAP1 NTNG2 ANKH C1R RGCC FBN2 WNT2B MCOLN3 ZFP90 CLIC2 SOD2 CXCL16 GPLD1 TFAP2A F11R CLCA2 TSPAN10 ABCB4 KCNJ6 ZNF91 DTX4 IFI44 SMAD7 FOXC1 KCNC4 LRP5 TLE2 CTSA TLR3 MINDY1 C1QTNF1 PRRT1 MYLIP LIF ZNF546 SLC25A42 EFNA3 ARHGEF9 CFHR1 CRACD SLC1A1 NOVA1 DNAAF19 GPNMB PLTP BMF DDX17 SPOCK1 SAT1 CIMAP3 FAM20A KIAA1671 MASP1 ZMAT3 SLC52A1 SIX4 MTURN SLCO3A1 TXNDC15 CSRNP3 PARD6G TUB CCL5 CDON MMP7 GRAMD4 MRNIP PCDHGB1 MLYCD F2RL2 RBP5 PRICKLE1 NIPSNAP3B KLF14 CYP46A1 PHF21A PPP1R3C LTBP1 HOXB13 RUNDC3A PRDM11 EPHB3 EREG GSG1 ZNF862 LIPC LRRIQ3 MYO1D KLHL24 PIK3R3 ZNF141 SLC2A11 NALF1 LRRK2 XG TMEM47 PCDHB2 GDPD1 IFITM1 TRIM58 PLPP7 TMEM26 CARD6 GAS7 HSPB8 HOXC12 ITPR1 CLCN7 SATB1 ASAH1 CD36 SERPING1 CHRM2 SPRY1 COQ8A CAMK1D FGF7 FZD4 BATF3 ZNF556 TLR4 ODAD2 TMEM178B UBE2H PRUNE1 SULF2 FAM117A FOXN3 PPM1H RBM43 PTCH2 ZMYND15 AKAP6 TSPAN15 ACSS3 DNAAF11 CCDC191 AGA KCNH2 COL10A1 BST2 PLCL1 BDH2 CORIN PDE11A MVB12B NAGA GASK1B ENPP4 GPR65 KLHDC9 PABIR1 ZNF503 GNPDA1 JAG2 OSR2 SLC46A3 PPP2R1B GPRC5B TMEM45A LPAR6 SAMD9L LAMA1 CYP27C1 RUFY3 PDGFRA ZBTB43 VSTM4 IFIH1 CDKN1C SVIL SMPDL3A LASP1NB MAGEE1 PARP3 EMID1 COMP TMEM37 PLD3 BCL6 SLC29A3 USP49 HSD17B11 TMEM59 SCUBE2 OASL SORT1 ZC3H10 RCAN2 DAPK1 SESN1 BRSK2 PANX2 TRIM66 DHRS3 CD47 COL26A1 ASPA BEST1 LMO4 PALM OAS1 MAPT B2M HOXD11 AKR1C1 CYB5R5 GPR68 MAN1C1 BTBD19 KATNAL2 MMP19 RBMS3 CCDC74A PLXDC2 ZC3H12B SLC38A11 ABCA8 CBX7 VN1R1 DDOST HTR2B ARHGAP20 ALDH5A1 MR1 PBX2 TNS3 OMD SLC44A3 BTN3A1 GABARAPL1 TMEM176B KLF11 PDE4B GOLGA6L4 SLC43A2 ZNF219 H6PD ACOX2 CNTNAP1 NR2F1 PNMA3 ZKSCAN8 RAP1GAP2 CD4 ACKR3 RASA4 GBP4 ORAI3 HEXIM1 LRRN4CL IL6 ASAP3 MGP CYP39A1 HGF PARP9 SOX6 VAMP1 ACACB SEMA6A SLC6A17 ARMH1 BAZ2B RIPK3 C14orf132 ATXN7L2 C11orf87 ABI3BP APLP2 PCDHGA6 CLN5 PTPRQ SMO PRSS23 ANTXR1 GLMP LCNL1 SLC7A8 TMEM176A RGS2 APBB1IP PCDHGA10 LGALS3BP SORCS2 COL4A5 YPEL4 PCDHGB6 CAPN3 IFIT1 ZNF606 QPCT ZNF577 TENT5A TLE1 SHC2 GPR137B ST7L PRAC1 PTGDS LIMCH1 CCDC71L LDAF1 HEXB GLB1 GRP PC PKNOX2 DDIT4 HDAC9 COL8A2 GM2A WNT3 FGF13 ZFHX2 FAM227A AZIN2 CHRDL1 PER3 ZMYM3 STARD5 COL1A2 CXCL12 MAP2K6 CDC14B CPA4 NCSTN FAM149A LBH FKBP9 OLR1 FLRT3 GPR63 GPR37 FUCA1 CLDN18 FBLN2 HEXA TCEA3 VAMP8 SLC40A1 ATOH8 LOC124904411 NCAM1 FSTL5 HS1BP3 IL17RB MEGF6 LOXL4 CCNG2 SEPTIN3 MOB3B P2RX4 KLHL38 MAF CBX4 CD14 SLC25A27 ZNF571 VWA5A FRRS1 PLAAT4 PCDHB8 DRAM1 ZNF10 WNT2 PLA2G4C RASSF5 HMOX1 MEIS1 TEK SYT12 NPC2 ROR2 SERPINF1 DISP2 PNMA8A PCDHB10 FBXL20 SMIM14 CA5B TRAM1L1 GABRE SNCA SPACA9 PDK2 CYP4V2 ADAMTS7 ZFP14 SLC39A8 ITIH5 ENPP2 SLC37A1 GNS FBLN7 SMTNL1 COL14A1 TMEM229B ABCA6 JAG1 TMOD1 B4GALT6 ARMC9 ZNF224 NPAS3 GRIA1 SERTAD2 SUOX NRP2 LCP1 CYTL1 CALCOCO1 INSYN1 CCDC9B GUCY1B1 INHBB CPD ADCY4 SFRP1 IL20RB AMY2B P4HA2 HEG1 ST8SIA1 KCNIP2 HSPB2 UNC5B NR1D2 ZCCHC24 SLC6A16 RIPOR3 STK36 CRTAP FAM180A SLC27A1 JAM2 CCDC102B CMYA5 GALNT5 GPR78 RIMS2 CCL13 FMOD SCD5 FAM78A HPS4 ATP1A1 ARL4C PCDHB13 KCNQ3 BTD LCE2A FAM43A CD302 OLFML1 MAP7 MRC2 NYNRIN CRELD1 SMIM48 PARP8 HAPLN4 HHAT DTWD1 OVCH1 BMP4 ZHX2 PHYH ART5 CLCNKB LTBP2 CNPY4 RAB15 C3 SLC22A17 ERMP1 SELENOP SYNPO2 LRP1 VMA22 DHX58 ZNF429 SIPA1L1 ABCA2 MMP12 PIK3IP1 EMB ZNF525 RIPOR2 SLC12A7 IFIT3 ITGA11 CYS1 SLITRK5 FAM234B DTNA PLIN2 MX1 MLLT6 CYP7B1 SPTBN4 ACE ABHD14A PSORS1C1 SLITRK1 MKX MID1 EFNA5 MANBA EDIL3 ABCB1 TLR6 CEP126 COL8A1 NPTXR OAS2 NHLRC3 ITM2B ZNF493 VASH1 ID1 KDSR TSC22D1 SLC12A8 GCA TMEM119 SYT15 PRAC2 DNASE2 CYP2U1 INSR GBA1 ST6GAL1 CEP95 KLHDC7B CSDC2 CTNS PLEKHH2 CLXN EFCAB6 CD68 BTG2 CCN4 ZNF618 ITGB5 ABLIM1 NR4A2 C1orf198 CCL7 LAMA4 SNAP25 MAP6 MARCHF8 IGFBP5 PLA2R1 KCNJ5 BHLHE41 ACAD11 ST6GALNAC5 IGFBP3 OTUD1 ID3 CEBPB MACROD2 MISP3 GOLGA8R MCF2L KLRD1 PCDHGA9 LUM GBP2 RNF150 CCDC146 CFH CCPG1 PXDNL CNNM2 CTSK TRPA1 SEMA3C HOXC10 WDR19 SLC44A2 PCYOX1 HOXD3 HSPB7 LUZP2 NUDT7 HLA-E MAP3K12 HSD11B1L PDE1A PKD1L2 KPRP RASL10B MAX AKR1C3 AKNA ANTXR2 ALDH3A2 PCDHB14 ENPP5 OLFM2 PLA2G6 ZNF667 ADGRA2 SLC39A11 MRAS DIRAS2 RNASE4 PNRC1 RFTN2 SEZ6L2 TXNIP PLD1 CYBRD1 TCTN2 TMEM35A FANCF PCDHGB7 MGARP FOXP2 SLC6A8 GFRA1 ARID5B CELSR3 IL16 CD72 TMEM86A TAPBP MCTP2 LRRN3 RAB3D MAPK10 IQCN DNAI3 SLC9A9 PCDHB5 CLSTN3 TMEM79 GABBR2 RETREG1 INTS6L TMT1A HVCN1 LETMD1 PLAG1 SAMD9 RASL11A RDH10 ENTPD1 TRIM38 INTU L3MBTL1 RGN TMEM178A CLEC2D PDE1C EXT2 SLC2A5 OMG ICAM1 CHRNA1 CCND2 CCDC30 TPCN1 IFI27 ABCC5 FOXL2NB DUSP4 ARSG HSPA12A RGMA PRSS12 UVSSA NLGN3 BRD3OS CTF1 ADHFE1 ACTR3B MMP24 GSAP PFKFB2 GIMAP2 FCHSD2 PBX1 GNG4 DNAH7 KLF8 ZBTB25 PTK2B PPL STUM DLK1 ADAM19 TMEM98
Column: aging-18-1-206371-s004.xlsx-YvsM_M-Unnamed_2

Paper: PMC13632856 (part 2 of 4)
